Source: Rummagene, which extracts columns of genes from supplementary tables. Genes are given as human symbols even where the study used another organism, and not in the table's order.

Genes (53): ALG9, ATM, ATR, BLM, CD19, CFTR, CHRND, CHRNG, CLN3, COL4A4, COL6A2, COL6A3, COL7A1, DBT, DGUOK, DMP1, DPYD, ELP1, ERCC4, ERCC5, ERCC6, FAH, FRAS1, FREM2, FUCA1, HADH, HGSNAT, IL1RN, ITGA6, JAK3, LAMA3, LIG4, MAN2B1, MMUT, NDUFS4, NEB, NPHS2, PAH, PCCB, PEX5, PKHD1, PRX, RAB3GAP1, RNASEH2B, SLC22A5, SLC26A2, SMPD1, STXBP2, TBCE, TYK2, UNC13D, VLDLR, ZNF469
Column: gtmb.2016.0014.nxml-Table-Gene
Caption: stage of our systematic analysis, we identified 66 HLGD variants (2.44 average per donor, **Table 3**)  Non-DCV High Likelihood of Gene Dysfunction VariantsALG9ATMATRBLMCD19CFTRCHRNDCHRNGCLN3COL4A4COL6A2COL6A3COL7A1DBTDGUOKDMP1DPYDERCC4ERCC5ERCC6FAHFRAS1FREM2FUCA1HADHHGSNATIKBKAPIL1RNITGA6JAK3LAMA3LIG4MAN2B1MUTNDUFS4NEBNPHS2PAHPCCBPEX5PKHD1PRXRAB3GAP1RNASEH2BSLC22A5SLC26A2SMPD1STXBP2TBCETYK2UNC13DVLDLRZNF469

Paper: PMC4892196
